Paper: PMC10802752
Source: Rummagene, which extracts columns of genes from supplementary tables. Genes are given as human symbols even where the study used another organism, and not in the table's order.

Column: media-11.csv--gene_name; media-12.xlsx-Input_Genes-gene_name
Genes (279): RNF112, PLPPR4, GP6, AMIGO2, TSPO, MIEF2, ISG20, LBH, MT-ND1, MACF1, S1PR3, PLEKHA4, CEP57, DSTYK, CITED4, TNFRSF10B, FAM168B, OPHN1, NACC2, PATJ, SYNM, WDR33, GJD2, ZNF784, SMURF2, SP110, CACNB1, TAF1, DUSP6, TMEM179, SERPINB1, FAM181B, SHC1, CLK4, ELF2, PPP1R3B, MPZL2, LGR4, ZNF154, USP30, RFX3, SLC35F3, CITED2, KCTD18, ANKRD37, TMEM160, PCSK1, HES1, WDFY3, HLA-E, MYBL1, SCG2, PDP1, RBMS2, KCNK1, FADS1, DPP8, DCLK2, MSC, SPRY2, BBC3, PPAT, BBX, GPR3, VPS39, ANKRD33B, CCT2, CHPF, ETS2, APEX1, MED17, ACOX1, RAB15, NR4A2, SPTY2D1, GPI, NKTR, SRSF6, KCNF1, BRPF1, MCCC2, ANAPC1, HTR1B, FOXF1, DTX4, CHSY1, ADM, CENPF, PFKP, UBR5, ARHGAP29, STMN1, DOCK2, U2AF2, STRADA, SMG6, RBM24, TGIF1, ARL4D, PCSK2, RUNDC1, TENT5A, SNAP25, SLC25A25, EPM2AIP1, UTP4, TUBB2B, LDLR, ZNF136, ZNF160, EDN1, ANOS1, FAM131A, HYAL3, MARF1, MCRS1, TLE4, NPTX2, ZNF736, GPR19, IFRD1, RASA3, FGF2, VWF, KCNE4, METRN, BDNF, PXN, KIAA0040, RAF1, DUSP2, MIF4GD, RGS2, POT1, ZFAND5, TRMT10C, C1QL1, SYNDIG1, NPAS4, A1BG, MUS81, CIAPIN1, DYRK3, MX1, TAP1, TMEM178A, NR4A3, NAV1, SHROOM3, MDN1, CD59, TRIM3, SUPT20H, FHL2, TMPRSS3, SUDS3, CNTD1, SEMA3F, SAMD8, TMEM231, COPS6, FLT3LG, MICAL2, FEZF2, KLHL36, SYNPO2, B4GALT6, DNM1, SP140L, NIBAN2, TMEM198, CORO1A, ZNF367, GOLM2, PRMT6, RGS4, MAPKAPK2, KAT6A, LBR, PSMC5, TAMALIN, EGR2, STRN4, DST, GBP1, RNF43, KCTD21, SPRY4, NTMT1, DYRK2, BASP1, TIMM50, LRIG1, ARC, DUSP4, PTPRN, ETV5, MCM6, MYLIP, ZNF385B, MATN2, MAP4K5, EGR1, AACS, MYO1G, SERPINF1, SOX4, PLAT, C3orf80, CEP170, ZNF680, TBC1D2B, NR4A1, ARRDC3, LAMB3, ZNF184, COX5A, EGR4, ITPKB, OVGP1, TNIP2, LYVE1, ATP6V0C, SEC22C, STX1B, ZNF254, ZNF329, ZNF652, ZNF799, CHGA, TAC1, SYNGR3, ELAPOR1, CKS2, FSTL1, CELF3, PHYHIPL, TMEM151B, SSBP2, FOSB, DNAJC5G, CRHBP, HS3ST2, PLK4, SST, HELZ2, CRACDL, PDYN, RIT1, PMP22, EVA1C, PRKAB2, CHGB, MTNAP1, NAB2, IER5, RHO, FSD1, NUCLEOLIN, SYT1, HCRTR2, ZNF664, GCC1, TMEM200C, MS4A8, CNN3, BRPF3, INKA2, PLSCR4, H2AZ2, TUBB6, FUT1, KCNIP3, SYT5, TMEFF2, PODXL, CNKSR1, TXNDC12, NIPAL1

Column: media-12.xlsx-Reactome_Pathway_Sources-Submitted_identifier
Genes (178): SHC1, DUSP4, RHO, RASA3, PLEKHA4, CITED4, RAF1, GPI, TSPO, BRPF1, ETS2, PFKP, DST, FUT1, SOX4, COX5A, CHSY1, NIPAL1, CENPF, U2AF2, ANAPC1, CD59, SYT1, MCCC2, CORO1A, HYAL3, OVGP1, SUPT20H, CNKSR1, BRPF3, ADM, TUBB2B, SMG6, TNFRSF10B, ARHGAP29, RAB15, ZNF329, COPS6, B4GALT6, TAP1, KAT6A, LGR4, HS3ST2, PXN, PDYN, MED17, PMP22, PLAT, DYRK2, DUSP6, TUBB6, MT-ND1, HTR1B, MCM6, GCC1, ANOS1, EGR4, TNIP2, BASP1, H2AZ2, MYBL1, ARC, SCG2, CACNB1, PATJ, LAMB3, WDR33, FHL2, NPAS4, ZNF154, CHGA, KCNE4, HES1, ZNF254, MYLIP, KCNK1, TGIF1, NR4A2, FGF2, PCSK1, SYT5, FOSB, FOXF1, DNM1, EDN1, EGR2, UTP4, RGS4, NR4A1, STRADA, TAF1, CRHBP, BDNF, PSMC5, RNF112, ISG20, RIT1, SERPINB1, ZNF664, SUDS3, SAMD8, FADS1, CEP170, GBP1, LBR, KCNF1, AACS, PLK4, OPHN1, LYVE1, CIAPIN1, SPRY2, GP6, APEX1, TLE4, ZNF160, PCSK2, ZNF680, MUS81, HELZ2, SMURF2, ACOX1, STMN1, FSTL1, VPS39, GJD2, VWF, PDP1, A1BG, DTX4, S1PR3, ZNF184, SNAP25, RGS2, SST, HCRTR2, CHPF, MAPKAPK2, HLA-E, CITED2, ATP6V0C, TAC1, ZNF136, TIMM50, ITPKB, CHGB, NUCLEOLIN, PRKAB2, LRIG1, ZNF799, PPAT, AMIGO2, SRSF6, LDLR, ELF2, DOCK2, MX1, NAB2, ZNF736, TRMT10C, DUSP2, STX1B, TRIM3, SP110, BBC3, FLT3LG, NR4A3, MCRS1, PRMT6, EGR1, CEP57, SEC22C, PLPPR4, USP30, POT1, CCT2, RNF43, KCNIP3

Column: media-12.xlsx-Genes_Not_Found-Not_found
Genes (101): SPRY4, SLC25A25, PTPRN, MYO1G, UBR5, GOLM2, TENT5A, FAM131A, SYNDIG1, NTMT1, ARRDC3, ZNF652, ETV5, ANKRD37, TAMALIN, CLK4, MATN2, WDFY3, DCLK2, MPZL2, MACF1, TXNDC12, PHYHIPL, MSC, ZNF367, CELF3, ANKRD33B, SERPINF1, PODXL, TMEFF2, KCTD21, SPTY2D1, EPM2AIP1, MIEF2, NKTR, KIAA0040, SHROOM3, DPP8, MARF1, ELAPOR1, BBX, TMEM200C, C3orf80, LBH, DYRK3, TMEM151B, EVA1C, SYNPO2, SLC35F3, SSBP2, SP140L, CNN3, ARL4D, TMEM178A, SEMA3F, MDN1, NPTX2, TMEM160, TMEM231, RBM24, ZNF385B, FSD1, RFX3, TMEM198, MIF4GD, METRN, IFRD1, ZNF784, KLHL36, RBMS2, TMPRSS3, MTNAP1, ZFAND5, FAM168B, STRN4, CNTD1, TMEM179, TBC1D2B, C1QL1, MAP4K5, SYNGR3, PPP1R3B, FEZF2, DSTYK, RUNDC1, NIBAN2, KCTD18, INKA2, CKS2, IER5, SYNM, NACC2, GPR3, DNAJC5G, GPR19, MICAL2, MS4A8, NAV1, FAM181B, PLSCR4, CRACDL

Column: media-13.xlsx-All_Reactome_Results-Gene_Symbol; media-13.xlsx-Signaling_by_Receptor_Tyrosin-Gene_Symbol
Genes (23): PXN, RIT1, EGR2, FLT3LG, DNM1, ANOS1, LRIG1, EGR1, FOSB, MAPKAPK2, LAMB3, SHC1, FGF2, DUSP6, BDNF, EGR4, SPRY2, ARC, STMN1, DUSP4, NAB2, ATP6V0C, PLAT

Column: media-13.xlsx-NGF-stimulated_transcription-Gene_Symbol
Genes (6): EGR1, EGR4, ARC, EGR2, FOSB, NAB2

Column: media-13.xlsx-Nuclear_Events_kinase_and_tr-Gene_Symbol
Genes (9): NAB2, ARC, DUSP6, EGR4, FOSB, MAPKAPK2, EGR1, EGR2, DUSP4

Column: media-13.xlsx-Signaling_by_NTRK1_TRKA-Gene_Symbol
Genes (12): FOSB, RIT1, NAB2, DUSP4, ARC, SHC1, EGR4, EGR1, DUSP6, DNM1, EGR2, MAPKAPK2

Column: media-13.xlsx-Signaling_by_NTRKs-Gene_Symbol
Genes (13): EGR2, RIT1, ARC, EGR1, DUSP6, SHC1, MAPKAPK2, DNM1, EGR4, FOSB, DUSP4, NAB2, BDNF
